Source: Rummagene, which extracts columns of genes from supplementary tables. Genes are given as human symbols even where the study used another organism, and not in the table's order.

Genes (292): AARS2 ACO2 ACOT9 ACSL4 ACTN1 ACTR3 ADRM1 ADSL AFG3L2 AHCYL1 AHSA1 AIMP2 AK4 ALB ALDH1A2 ALDH1B1 ALDH2 ALDH5A1 ALDH7A1 ALG1 ALG3 ANKFY1 AP2B1 APMAP ARCN1 ARF3 ARF5 ARL6IP5 ASAP2 ASPH ATIC ATL3 ATP5PO BCAP31 BIRC2 BST2 BZW1 CAD CALU CBR1 CD151 CD63 CDK1 CDK9 CHAMP1 CHORDC1 CLEC2B CLN6 COMT COPA COPB1 COPG1 COX4I1 CPNE1 CSRP1 CTNNA1 CTNND1 CTPS1 CUL4B CYB5B CYP51A1 DDOST DDRGK1 DDX1 DDX19B DDX39A DDX39B DECR2 DHCR24 DHRS1 DMD DNAJA1 DNAJA2 DNAJB11 DNAJC7 DPM1 DPYSL2 DYNC1H1 EARS2 ECHS1 EFTUD2 EIF2S1 EIF2S2 EIF3B EIF4A3 EMD ENTR1 EPPK1 ERGIC3 ESYT1 FAF2 FAR1 FARSA FARSB FASTKD4 FASTKD5 FH FHL2 FKBP8 FLG2 FUS GALNT2 GCDH GFM1 GHDC GLS GLUD1 GNB2 GNB4 GNE GOLIM4 GPX8 GSTK1 H2AC20 HIBCH HNRNPM HSD17B7 HSPE1 IARS1 IDH3B IFITM2 ILK IMPA2 IQGAP1 ITGA2 ITGA6 ITGAV ITPR1 IVD KARS1 KPNA2 KPRP KRT74 KRT78 LAP3 LARS1 LCN1 LMAN1 LMAN2 LPCAT1 MACROD1 MAD2L2 MAIP1 MAT2A MBOAT7 MCM3 MCM5 MCM7 MFSD1 MPDU1 MRPS27 MSH6 MTARC1 MTHFD1 NAMPT NARS2 NCLN NDUFA5 NDUFS1 NDUFS3 NIPSNAP1 NMD3 NME2 NUCLEOLIN NUP93 NUP98 OPA1 OXSR1 PABPC1 PAICS PARK7 PCK2 PDLIM5 PELO PEX11B PFKM PFKP PFN1 PGRMC1 PGRMC2 PHB1 PIGK PIGR PIGS PIGT PLP2 PML POF1B POR PPA2 PPOX PRAF2 PRKAR2A PRMT5 PRPS1 PSMA5 PSMD1 PSMD3 PSMD4 PTGES PYCR1 PYCR2 RAB10 RAB12 RAB14 RAB21 RAB2A RAB35 RAB7A RABL3 RBBP8 RCN1 RECQL RFC5 RHOA RHOF RNH1 RPA1 RPL10A RPL11 RPL29 RPL3 RPL30 RPL38 RPL4 RPS10 RPS13 RPS16 RPS17 RPS18 RPS4X RPS7 RRM1 RUVBL2 S100A8 SACM1L SCCPDH SCFD1 SEC13 SEC31A SEPTIN9 SERPINB4 SFN SHLD2 SHLD3 SLC16A1 SLC16A3 SLC16A7 SLC30A1 SLC35F6 SORD SPCS2 SRRM2 SSR1 SSR3 STEAP4 SUCLG1 TARS2 TES TGM2 TGOLN2 TIMM50 TM9SF3 TMPO TMX2 TOR1AIP2 TPP2 TRAF2 TRAF7 TRIM32 TRIM8 TRIP13 TUBA4B TUBG1 UBXN4 UCK2 UGDH UPF1 USE1 USO1 VAPA VPS35 WDR74 XPO1 XRCC6 YARS2 YBX1 YTHDF2 YWHAE YWHAH ZC3HAV1 ZNRD2
Column: 41467_2021_25724_MOESM3_ESM.xlsx-Suppl_Figure_3a-Unnamed_3

Paper: PMC8440562
